Paper: PMC11609441
Source: Rummagene, which extracts columns of genes from supplementary tables. Genes are given as human symbols even where the study used another organism, and not in the table's order.

Column: mmc3.xlsx-S10_Rescaled_SQ-protein
Genes (5): MMP2 IL1B FN1 TNF MMP9
